Paper: PMC10681580
Source: Rummagene, which extracts columns of genes from supplementary tables. Genes are given as human symbols even where the study used another organism, and not in the table's order.

Column: medi-102-e36394.nxml--Proteins
Caption: non-coding RNAs to participate in the occurrence and development of CRC (Fig. 2; Table **1**)  The function of m6A regulators in colorectal cancerMETTL3SOX2MycCCNE1SOCS2GLUT1P38/ERKmiR-1246lncRNA RP11METTL14miR-375lncRNA XISTZC3H13FTOALKBH5IGF2BP2MYCIGF2BP3Cell cycle related genesm6A modification
Genes (12): ALKBH5, CCNE1, FTO, IGF2BP2, IGF2BP3, METTL14, METTL3, MYC, SLC2A1, SOCS2, SOX2, ZC3H13
